Source: Rummagene, which extracts columns of genes from supplementary tables. Genes are given as human symbols even where the study used another organism, and not in the table's order.

Genes (19): ABCB1 ADAM9 BCL2 CCL8 CD247 CD63 CTLA4 ETS1 IFNG IL18 ITGB4 JUN MMP13 PLCG1 PPARA RXRA SOD2 TNF VDR
Column: rsob-1-110016.pdf-5-ADAM2

Genes (15): CALCR CCL2 CCR5 CD38 CTSW FPR2 HLA-B IL10 IL15 IL2 IL4 NR3C1 PHKG1 TP53 UBA6
Column: rsob-1-110016.pdf-5-ARG1

Genes (21): CCL4 CD247 CD28 CD38 CD3E CD4 CD44 CTLA4 ERBB2 ETS1 HIF1A IFNG IGF2R IL15 ITGB2 PRKCB SPP1 TGFB1 TLR2 TP53 TPT1
Column: rsob-1-110016.pdf-7-FAS

Genes (20): BCL2 BCL2L1 CASP3 CD38 CD3E HIF1A IL18 IL2 IL4 LY96 PPARG PRKCB PRKCZ TGFB1 TLR2 TLR3 TLR4 TNFSF13 TNFSF13B TPT1
Column: rsob-1-110016.pdf-7-FAS_1

Paper: PMC3352086
